Paper: PMC4969679
Gene lists read by software from the paper's tables and supplementary files (Rummagene). Names were converted to human gene symbols, whatever the organism studied; row order is not kept.

Column: 12929_2016_276_MOESM1_ESM.docx-0-Gene
Genes (8): TMEM129 NFAM1 ALDH1A3 APLNR CTSE BDKRB1 SEMA4A EFNA2
